Paper: PMC8059806 (part 19 of 52)
Gene lists read by software from the paper's tables and supplementary files (Rummagene). Names were converted to human gene symbols, whatever the organism studied; row order is not kept.

Column: pone.0249406.s001.xlsx-2284z-Unnamed_2
Genes (2482): AADAT, ABAT, ABCB7, ABCB8, ABCC5, ABCC9, ABCD4, ABCG4, ABHD14B, ABITRAM, ABR, ABRA, ABTB1, ACAP2, ACAT1, ACBD3, ACE2, ACOT11, ACSM2A, ACSS3, ACVR1, ADAMTS2, ADAT2, ADCY4, ADCY6, ADCY7, ADCYAP1, ADGRD1, ADH5, ADIPOQ, ADIPOR1, ADORA3, ADPGK, ADRA1A, ADSS2, AEBP2, AFDN, AFF1, AFG3L2, AFM, AFTPH, AGAP2, AGK, AGPAT1, AGPAT5, AGTRAP, AHCTF1, AHCYL1, AHCYL2, AK3, AKAP6, AKAP7, AKIRIN1, AKIRIN2, AKR1B1, AKR1B10, ALB, ALDH7A1, ALG11, ALG6, ALKBH2, ALLC, ALPK1, ALS2, ALX1, AMDHD1, AMIGO1, AMMECR1, AMN1, AMT, ANAPC15, ANAPC16, ANAPC5, ANGEL1, ANGEL2, ANKIB1, ANKLE2, ANKMY2, ANKRD13A, ANKRD13C, ANKRD17, ANKRD26, ANKRD27, ANKRD46, ANKRD54, ANKRD6, ANKZF1, ANP32E, ANXA1, ANXA11, ANXA9, AOAH, AOC3, AP1B1, AP1G1, AP1M2, AP1S1, AP3B1, AP3B2, AP3D1, AP3M2, AP5M1, APBB2, APBB3, APCS, APEX1, APEX2, APLF, APLNR, APOL3, APOLD1, APOO, AQP1, AQP2, AQP3, AQP4, AQP5, AQR, ARCN1, AREG, ARF1, ARF5, ARF6, ARFGAP2, ARFGEF1, ARFIP2, ARHGAP18, ARHGAP30, ARHGAP4, ARHGDIA, ARHGDIB, ARHGEF2, ARHGEF25, ARHGEF4, ARL4A, ARL6, ARL6IP5, ARMC1, ARMC3, ARMCX3, ARMCX6, ARPC1B, ARPC2, ARPC5, ARPP19, ARPP21, ARRB1, ARRDC3, ARRDC4, ASAH1, ASAP1, ASAP2, ASB11, ASB15, ASB16, ASB8, ASGR2, ASH1L, ASNS, ASPHD2, ASPN, ASZ1, ATF1, ATF6, ATF6B, ATF7, ATG13, ATG14, ATL1, ATOH1, ATOH8, ATP13A4, ATP1B4, ATP6V0D2, ATP6V1A, ATP6V1B1, ATP6V1C2, ATP8B3, ATP9B, ATXN10, ATXN7L1, ATXN7L3, ATXN7L3B, AZIN1, B2M, B3GALT4, B3GNT5, B4GALT3, B4GALT6, BABAM1, BACE2, BACH2, BAG2, BAG4, BAG6, BAZ1B, BAZ2A, BBOX1, BBS4, BCAP31, BCAS4, BCAT1, BCAT2, BCDIN3D, BCHE, BCKDHB, BCL2L1, BCL2L13, BCL2L15, BCL2L2, BCOR, BCORL1, BDH1, BET1, BET1L, BHLHE40, BLOC1S2, BLOC1S5, BLOC1S6, BLVRA, BMP2K, BNIP1, BNIP3, BNIP3L, BOD1, BOK, BORCS7, BORCS8, BPNT2, BRAF, BRMS1L, BSDC1, BSPRY, BTC, BTG1, BUB3, BUD23, C17orf75, C1QL3, C1QTNF1, C1QTNF3, C1QTNF6, C1orf167, C20orf96, C3AR1, C5, C5AR2, C6orf89, C7, C9, CA1, CA13, CA3, CA5B, CA7, CABS1, CACNA1G, CACNG3, CACNG6, CACUL1, CALB1, CALB2, CALCOCO1, CALCOCO2, CALHM2, CALHM4, CALR3, CAMK1, CAMK1G, CAMK2A, CAMK2D, CAMLG, CAMTA2, CANX, CAPN13, CAPN2, CAPN5, CAPN8, CARD10, CARMIL1, CARNS1, CASP3, CASP8, CASP9, CASQ2, CASR, CASTOR1, CATSPERT, CAVIN1, CAVIN2, CBLN3, CBR4, CCDC117, CCDC12, CCDC126, CCDC127, CCDC146, CCDC150, CCDC152, CCDC163, CCDC180, CCDC3, CCDC39, CCDC69, CCDC90B, CCL1, CCL21, CCL22, CCNB1IP1, CCNI, CCNT2, CCNY, CCR4, CCSER1, CD14, CD1A, CD1E, CD200R1, CD22, CD27, CD2BP2, CD300LG, CD302, CD320, CD38, CD3E, CD44, CD46, CD47, CD53, CD55, CD58, CD69, CD79A, CD82, CD86, CD8A, CD99L2, CDA, CDC25A, CDC25B, CDC25C, CDC27, CDC40, CDC42BPA, CDC42BPG, CDC42EP5, CDC42SE1, CDC50A, CDC73, CDCA3, CDCA7L, CDCA8, CDH11, CDHR2, CDK2AP1, CDK4, CDKAL1, CDKL1, CDPF1, CDR2, CDS2, CDSN, CDYL, CEACAM1, CELF6, CENPA, CENPC, CENPE, CENPI, CENPQ, CEP112, CEP70, CEP97, CEPT1, CERS3, CERS5, CES4A, CETN2, CFAP97, CFH, CFI, CFL2, CFTR, CGGBP1, CGN, CHAC2, CHADL, CHD1, CHEK2, CHERP, CHID1, CHMP1A, CHMP2B, CHMP3, CHMP6, CHODL, CHORDC1, CHRNA1, CHRNB1, CHST10, CHST13, CHST14, CHST2, CHSY1, CHTF8, CHURC1, CIAO1, CIAO3, CIDEC, CIMAP1A, CIPC, CIRBP, CITED2, CKM, CKS1B, CLCN7, CLDN12, CLDN18, CLDN4, CLDN6, CLEC1A, CLEC6A, CLGN, CLHC1, CLIC2, CLIC3, CLIP1, CLNK, CLPX, CLSTN3, CLTRN, CLYBL, CMC1, CMPK1, CMTM2, CMTM4, CMTM6, CMTM7, CNGA3, CNKSR3, CNNM2, CNOT2, CNOT6, CNOT6L, CNOT7, CNOT8, CNP, CNR2, CNTN4, CNTROB, COA3, COBL, COG2, COG5, COG6, COL17A1, COL1A2, COL8A1, COL9A3, COLEC11, COLEC12, COMMD10, COMMD9, COPA, COPS7B, COPZ1, COQ9, CORO1C, CORO2A, COTL1, COX11, COX19, COX5B, CPEB3, CPEB4, CPLX3, CPNE9, CPOX, CPS1, CPSF6, CRADD, CREB1, CREB3L2, CREBL2, CREBZF, CREG1, CRHBP, CRIP3, CRISP2, CRISP3, CRISPLD2, CRK, CRYAA, CS, CSAD, CSF3, CSH2, CSK, CSN1S1, CSNK1D, CSNK1G3, CSPG4, CSPP1, CSTF1, CSTF2, CTBP2, CTCF, CTCFL, CTDSP1, CTNND1, CTPS2, CTSK, CTSL, CUBN, CUEDC1, CUTC, CWC27, CX3CR1, CXADR, CXCL17, CXCL6, CXCR3, CYB561, CYB561D1, CYB5A, CYB5R1, CYLD, CYP11A1, CYP17A1, CYP19A1, CYP1A1, CYP27B1, CYP2C18, CYP2U1, CYP4V2, D2HGDH, DAB2, DAGLB, DAPK3, DAPP1, DARS2, DAZL, DBF4, DBNDD1, DBNL, DBT, DCAF12, DCAF15, DCAF17, DCDC2, DCDC2B, DCK, DCLK1, DCLK3, DCLRE1A, DCP1A, DCPS, DCTD, DCTN1, DCTN2, DCTPP1, DCXR, DDAH1, DDB1, DDX23, DDX24, DDX27, DDX52, DDX6, DECR1, DEDD2, DENND11, DENND2B, DENND2D, DENND4A, DET1, DEXI, DFFA, DGKB, DGKE, DGUOK, DHCR24, DHPS, DHRS1, DHRS11, DHRS7, DHX32, DHX40, DIAPH2, DIMT1, DIRAS3, DKK2, DLC1, DLG1, DLG4, DLX1, DLX3, DLX4, DMTF1, DNAH10, DNAH12, DNAH5, DNAJA1, DNAJB1, DNAJB9, DNAJC14, DNAJC16, DNAJC18, DNAJC22, DNAJC30, DNAJC5, DNAJC6, DNASE1L2, DNASE2B, DNMBP, DOC2A, DOCK11, DOCK6, DOCK9, DOK2, DPH3, DPH5, DPH6, DPM2, DPP6, DPT, DPYD, DPYS, DPYSL2, DR1, DRC9, DSC1, DSG1, DSG3, DSN1, DSP, DSTYK, DTNA, DUOXA1, DUSP1, DUSP10, DUSP12, DUSP18, DUSP19, DUSP3, DYDC1, DYNC2LI1, DYNLL2, E2F4, E2F5, E2F6, EAPP, EBAG9, EBNA1BP2, ECD, ECHDC1, ECHS1, EDC4, EDEM1, EDEM2, EDRF1, EEF1AKMT3, EEF2K, EFEMP1, EFHD1, EFHD2, EFNB1, EGFL8, EGLN3, EHBP1, EHD2, EHHADH, EHMT1, EI24, EIF2AK2, EIF2AK3, EIF3J, EIF3K, EIF3L, EIF4A1, EIF4A2, EIF4EBP1, EIF4G2, ELAPOR2, ELK1, ELK3, ELMO1, ELMOD2, ELOA, ELOVL1, ELOVL3, ENC1, ENDOV, ENO2, ENOPH1, ENPP4, ENSA, ENTPD2, EOGT, EPAS1, EPHX4, EPM2A, EPPIN, EPS15, EPS8, ERAP1, ERAP2, ERBB3, ERCC6L2, ERG, ERGIC2, ERGIC3, ERLIN2, ERO1B, ESRP1, ESRP2, ESYT1, ETHE1, ETS1, ETV5, EZH1, F11R, F13A1, F3, F9, FADS3, FAHD1, FAHD2A, FAM110A, FAM117B, FAM120B, FAM131A, FAM151B, FAM162B, FAM168B, FAM177A1, FAM185A, FAM53C, FANCC, FARP1, FAS, FATE1, FBF1, FBLIM1, FBLN5, FBXL14, FBXL17, FBXL3, FBXL8, FBXO30, FBXO36, FBXO44, FBXO47, FBXO7, FBXO8, FBXW4, FBXW8, FCHO2, FDFT1, FECH, FEM1B, FEM1C, FEN1, FGA, FGB, FGD4, FGD5, FGF11, FGF13, FGF2, FHOD3, FIBIN, FITM2, FKBP5, FKRP, FLCN, FLNA, FLNB, FMNL3, FMO2, FMO5, FMOD, FN3KRP, FNBP1, FNTB, FOLH1, FOXA3, FOXN2, FOXO4, FPGT, FRMD4A, FRZB, FSHB, FSTL1, FTO, FTSJ1, FUT8, FYB1, FZD6, G2E3, G6PC1, GAB1, GAB3, GABARAP, GABARAPL2, GABBR1, GABPA, GABRA3, GABRB3, GAD1, GADD45B, GADL1, GAL3ST3, GALC, GALM, GALNT11, GALNT12, GALNT16, GALNT7, GANAB, GAP43, GAPT, GART, GAS7, GATA4, GATB, GATM, GCA, GCG, GCHFR, GCK, GCLM, GCNT2, GDAP1, GDI1, GDI2, GEM, GFI1, GFRA1, GFRA3, GGA3, GGCX, GHRHR, GID8, GIGYF2, GIMAP1, GIMAP5, GIMAP7, GIN1, GINS1, GINS3, GJA5, GJB6, GLCE, GLO1, GLRA2, GLRX, GLRX5, GLS2, GLUL, GLYR1, GMFB, GNAI3, GNB1, GNB3, GNG10, GNG4, GNG7, GNPDA2, GNRHR, GNS, GOLGA1, GOLGA7B, GOLIM4, GOLPH3, GOLT1B, GOSR2, GPAA1, GPD2, GPI, GPN1, GPN2, GPN3, GPR137, GPR176, GPR52, GPR68, GPRC5A, GPRC5C, GPT2, GPX5, GRK3, GRK5, GRK7, GRM7, GSPT1, GSTM1, GSTM4, GSTT4, GTF2F2, GTF3C2, GTPBP1, GTPBP2, GUCY1B1, GUCY2F, GULP1, GYS1, H1-0, H1-3, H1-4, H2AC6, H2BC21, H2BC3, H3-3A, HACD3, HAL, HAO1, HAO2, HAPLN1, HAPLN3, HAT1, HAUS2, HAVCR2, HCFC1, HCFC1R1, HCFC2, HCLS1, HDAC1, HDGFL1, HDHD2, HDHD3, HEATR1, HEATR3, HECTD3, HECW1, HEPACAM, HEPACAM2, HERC6, HEY2, HHEX, HIBADH, HIF1AN, HIF3A, HILPDA, HIPK3, HK2, HLA-DMB, HMBOX1, HMG20A, HMGCR, HMGN1, HNF4G, HNRNPA3, HOGA1, HOMER2, HOXA3, HOXA9, HOXB2, HPCAL4, HPN, HPS1, HPS3, HPS6, HPX, HSBP1, HSD11B1L, HSD17B12, HSD17B6, HSDL1, HSDL2, HSF2BP, HSPA13, HSPA4, HSPB8, HTATIP2, HTR4, HTR5A, IDH3A, IFNAR1, IGF2, IGFBP4, IGFBPL1, IKZF2, IL20RB, IL3, IL36RN, IL6, ILDR1, ILDR2, IMPACT, INA, ING2, INSL3, INTS3, INTS4, INTS7, IPMK, IPO11, IRAG1, IRF5, IRF6, ISL2, ISM1, ITCH, ITFG1, ITFG2, ITGA3, ITGA4, ITGAD, ITGB1, ITK, ITM2B, ITPKA, ITPRID2, JAGN1, JAK1, JAM2, JAM3, JARID2, JDP2, JPH1, JPT1, KANK3, KANK4, KAT7, KCNA4, KCNA5, KCNC1, KCNC4, KCNE4, KCNJ10, KCNJ11, KCNJ15, KCNJ2, KCNK1, KCNK17, KCNK2, KCNMB1, KCNMB4, KCNRG, KCTD11, KCTD15, KCTD20, KCTD7, KCTD9, KDM3A, KDM4A, KDM4B, KDM5C, KDR, KHDRBS1, KHNYN, KIAA0319, KIAA0408, KIF21A, KIF3B, KIF3C, KIF5B, KIFBP, KLC2, KLF11, KLF5, KLHDC1, KLHL13, KLHL18, KLHL2, KLHL33, KLHL5, KLHL7, KLHL9, KLK10, KNG1, KPNA6, KRAS, KRI1, KRR1, KRT1, KRT222, KRT24, KRT25, KRT26, KRT31, KRT34, KRT36, KRT4, KRT6A, KRT71, KRT73, KRT74, KRT80, KRT85, KRT86, KRTAP1-1, KRTAP4-7, KXD1, KYAT1, L1CAM, LALBA, LAMA5, LAMP2, LAMP3, LAMTOR1, LAMTOR3, LANCL1, LAPTM5, LARP1, LASP1, LAT, LBH, LBX1, LCTL, LECT2, LEF1, LENG8, LEP, LEPROT, LEPROTL1, LETMD1, LGALS3, LGI4, LGMN, LHFPL2, LHFPL4, LHX9, LIAS, LIF, LIMD2, LIMS2, LITAF, LIX1, LIX1L, LLGL1, LMAN2, LMBR1, LMNB2, LMO2, LMO3, LMO4, LMO7, LMOD1, LMOD2, LNP1, LONRF3, LOX, LPAR1, LPAR4, LPO, LRATD2, LRG1, LRIF1, LRP12, LRRC10, LRRC10B, LRRC45, LRRC59, LRRC71, LRRC8C, LRRFIP1, LRRTM2, LSM1, LSM10, LSM12, LSM14A, LSM2, LSM3, LSM4, LTBP3, LUC7L2, LURAP1L, LY6G6C, LYG2, LYN, LYPD1, LYPD3, LYPLA1, LYPLAL1, LYSMD1, LYST, LYZL6, LZTS3, M6PR, MAB21L1, MAFF, MAFG, MAGIX, MAK, MAN1C1, MAN2A1, MANBA, MANBAL, MAP1LC3B, MAP2K5, MAP3K8, MAP4K5, MAPK10, MAPK12, MAPK14, MAPK8, MAPKAP1, MAPKAPK3, MARCHF2, MARCHF5, MARCHF7, MARVELD1, MARVELD3, MASP1, MAT1A, MAT2A, MAT2B, MBLAC2, MBNL2, MBOAT1, MBOAT7, MBP, MC2R, MC4R, MCEMP1, MCFD2, MCL1, MDH1, MEA1, MEAK7, MED1, MED12, MED13L, MED14, MED19, MED22, MED27, MED28, MEF2A, MEF2D, MEIS2, MELK, MEOX1, MEOX2, MET, METTL1, METTL14, METTL21A, MFAP3, MFAP4, MFAP5, MFN1, MFSD8, MGARP, MGAT1, MGAT4B, MGAT5B, MICALL1, MICU1, MICU2, MID1, MID1IP1, MIEF1, MIER1, MIER2, MINDY1, MINPP1, MIP, MKRN1, MKX, MLF2, MLLT11, MLX, MMADHC, MOB1A, MOB3B, MOB4, MOCS2, MON1B, MOSPD3, MPND, MPPED2, MPZ, MPZL2, MPZL3, MRAS, MRGPRF, MRO, MRPL22, MRPL24, MRPL44, MRPL45, MRPL49, MRPL51, MRPS23, MRPS7, MRRF, MRS2, MRTFB, MS4A18, MS4A8, MSL1, MSL3, MSN, MSR1, MSS51, MSX2, MTARC1, MTARC2, MTCH2, MTDH, MTERF2, MTF1, MTFR1, MTFR2, MTHFD2, MTMR11, MTMR2, MTMR3, MTMR4, MTMR6, MTMR7, MTMR9, MTPN, MTSS1, MUC15, MXD1, MYADM, MYB, MYCBP2, MYD88, MYF5, MYH14, MYL2, MYL9, MYLIP, MYMK, MYNN, MYO10, MYO7A, MYOF, MYOM1, N4BP2L1, NAA15, NAB1, NAB2, NABP1, NACA, NACC1, NAIF1, NANOS3, NAP1L4, NAP1L5, NAPB, NAT14, NCAN, NCBP1, NCBP2, NCEH1, NCKAP1L, NCOA4, NCOA7, NDE1, NDFIP2, NDOR1, NDP, NDRG4, NDUFA7, NDUFAF6, NDUFS1, NECAB3, NECAP1, NECTIN4, NEIL1, NEIL2, NEK1, NEK4, NEK6, NEMP2, NENF, NEU3, NEURL1, NEUROD1, NEUROD6, NFE2L1, NFKB1, NFS1, NFYC, NGFR, NGRN, NHERF4, NHLRC2, NID1, NIN, NIP7, NIPSNAP1, NIT1, NKAPL, NKG7, NKX2-1, NKX2-2, NLGN2, NMD3, NMNAT1, NMNAT2, NMT2, NMUR2, NNT, NOCT, NOD2, NOL4, NOP10, NOP16, NPEPL1, NPEPPS, NPHP1, NPPA, NPSR1, NPTX1, NQO1, NR1D1, NR2F1, NR2F2, NRAS, NRIP3, NRSN2, NRXN2, NSD3, NSDHL, NSMCE3, NSUN3, NT5C2, NTNG2, NUCB1, NUCKS1, NUDCD1, NUDT11, NUDT12, NUDT17, NUDT21, NUDT4, NUDT5, NUDT9, NUFIP1, NUFIP2, NUMBL, NUP133, NUP153, NUP205, NUP50, NUP54, NUSAP1, NXN, NXPE4, NXT1, NXT2, OAS2, OAZ2, OCA2, OCEL1, OGFOD1, OGFR, OGT, OLA1, OOSP1, OPALIN, OPCML, ORC2, ORMDL1, OSBP, OSBPL11, OSBPL1A, OSBPL2, OSTC, OSTM1, OSTN, OTUB2, OTUD5, OTX2, OVGP1, P2RY13, P4HA1, PACSIN1, PAGE4, PAH, PAIP2, PAK1, PALM2AKAP2, PAM, PANK3, PAOX, PAPSS1, PAQR3, PAQR4, PAQR8, PARD6G, PARG, PARP11, PARP16, PARP9, PATL1, PCBD1, PCDHGC3, PCGF5, PCK1, PCMT1, PCMTD1, PCMTD2, PCSK1, PCYT1A, PCYT1B, PDCD4, PDCD6, PDE10A, PDE1A, PDE4B, PDE4DIP, PDE6D, PDGFB, PDHA1, PDK3, PDLIM1, PDLIM5, PDPR, PDRG1, PDSS2, PDYN, PDZD8, PEF1, PERP, PEX11B, PEX13, PEX26, PEX5, PF4, PFDN1, PFDN4, PFKFB1, PFKFB2, PFKFB3, PFN2, PGAP2, PGAP3, PGAP4, PGK1, PGM5, PGPEP1, PGS1, PHACTR4, PHC2, PHETA2, PHF2, PHF20, PHF21A, PHF3, PHF7, PHLDA1, PHYHD1, PHYHIP, PI3, PI4K2A, PI4K2B, PID1, PIGM, PIGN, PIGR, PIGS, PIK3R2, PIK3R5, PILRA, PIM2, PIM3, PIP5K1A, PIPOX, PISD, PITPNB, PKD2, PKIG, PKNOX1, PLA2G15, PLA2G2A, PLA2G2F, PLA2G5, PLAAT1, PLAC9, PLAT, PLCB3, PLCD4, PLEKHA1, PLEKHB2, PLEKHG4, PLEKHO2, PLG, PLIN1, PLK4, PLN, PLOD2, PLP1, PLPP6, PLPP7, PLS3, PLSCR4, PLXDC1, PLXNB3, PM20D1, PMEPA1, PMP2, PNMA2, PNP, PNPLA1, PODXL, POFUT1, POGLUT1, POGLUT2, POLA2, POLB, POLD3, POLDIP3, POLG, POLK, POLR2K, POLR3E, POMK, POMP, POP7, POU2AF1, PPA2, PPARGC1A, PPCDC, PPCS, PPFIA4, PPIC, PPIL1, PPIL4, PPIP5K2, PPM1D, PPM1K, PPOX, PPP1R14C, PPP1R16B, PPP1R18, PPP1R21, PPP1R3C, PPP1R42, PPP2CB, PPP2R2A, PPP2R2C, PPP2R3A, PPP6C, PRCC, PRCP, PRDM1, PRDM6, PRDX6, PRELID2, PRELP, PRIM2, PRKAA1, PRKAB1, PRKACB, PRKAR1A, PRKAR2B, PRKCG, PRKN, PRKX, PRMT3, PRND, PRNP, PROCR, PROS1, PRP4K, PRPF18, PRPF4, PRPF40B, PRPS1, PRR19, PRR3, PRRC2B, PRRT1, PRSS12, PRSS35, PRSS8, PRUNE1, PRUNE2, PSAP, PSAPL1, PSAT1, PSEN1, PSMA2, PSMB4, PSMB9, PSMC2, PSMD2, PSMD9, PSME3IP1, PSTPIP2, PTAFR, PTBP1, PTCH1, PTGER2, PTGES3, PTGFRN, PTGR1, PTGS2, PTP4A2, PTPN11, PTPN7, PTPN9, PTPRD, PTPRZ1, PTS, PUDP, PUM3, PUSL1, PXDC1, PYGB, PYGO2, PYY, QPRT, QRSL1, RAB10, RAB15, RAB22A, RAB28, RAB29, RAB2B, RAB30, RAB31, RAB37, RAB3GAP2, RAB40C, RAB5C, RAB7A, RAB8B, RABGAP1, RABGAP1L, RABL2B, RABL3, RAD21, RAD51, RAD51D, RAI14, RALB, RALBP1, RALGAPB, RANBP1, RANBP2, RANBP9, RAP1B, RAP1GAP, RAP2A, RAP2B, RAPGEF4, RASA1, RASA2, RASEF, RASGRP1, RASGRP4, RASL11B, RASSF5, RB1, RBBP4, RBBP7, RBBP9, RBFOX3, RBL2, RBM11, RBM18, RBM22, RBM48, RBM6, RBM7, RBMS2, RCAN2, RCAN3, RCC1L, RCHY1, RCN3, RCSD1, RDH16, RECQL, REEP2, REEP5, RELCH, REV3L, REXO1, RFC5, RFX7, RGN, RGS14, RGS2, RGS5, RGS7BP, RGS8, RHAG, RHBDD2, RHOB, RHOD, RHOT2, RHOU, RHPN2, RIC3, RILPL2, RIMKLB, RING1, RIOK3, RIPK1, RIPK3, RIPK4, RIT1, RMI2, RNASE1, RNASE4, RNASEH2B, RND2, RND3, RNF11, RNF111, RNF114, RNF144B, RNF157, RNF168, RNF19A, RNF20, RNF217, RNF43, RNF8, RNFT1, ROBO1, RPA3, RPAP1, RPAP3, RPE65, RPGRIP1L, RPH3A, RPH3AL, RPL21, RPL37A, RPRD1A, RPRD1B, RRM1, RRM2, RRN3, RRP36, RRP8, RSL1D1, RSPRY1, RSU1, RTF1, RTN3, RUBCNL, RUNDC3A, RUSC1, RXRB, RXRG, S100A16, S100PBP, S1PR1, S1PR2, S1PR5, SACK1D, SACM1L, SAE1, SALL2, SAMSN1, SAP130, SAP18, SAPCD1, SARS2, SBNO2, SC5D, SCAMP2, SCARB1, SCARB2, SCD, SCFD2, SCHIP1, SCIN, SCN1B, SCN2A, SCN4B, SCRG1, SCRN1, SDCBP, SDHA, SDHC, SDR39U1, SEC16B, SEC22C, SEC23A, SEC24C, SEC24D, SEC31B, SECISBP2, SEH1L, SELE, SELENON, SEMA4F, SEMA4G, SEMA7A, SENP2, SENP7, SEPTIN12, SEPTIN3, SEPTIN4, SEPTIN7, SERPINC1, SERPINE1, SERPINF2, SERTAD4, SESN1, SETMAR, SF1, SF3A1, SF3B2, SFT2D2, SFXN2, SFXN3, SGCA, SGCB, SGPL1, SGSH, SGSM1, SGTA, SH2B1, SH2D3C, SH3BGR, SH3BP4, SH3GL2, SH3RF3, SHC1, SHE, SHISA2, SHISA5, SHMT1, SHMT2, SHOC2, SHROOM1, SHTN1, SIAH1, SIDT2, SIGLEC1, SINHCAF, SIRAL2, SIRT3, SIRT7, SIX1, SKA3, SLA, SLA2, SLAMF9, SLBP, SLC10A7, SLC11A2, SLC12A5, SLC13A3, SLC14A1, SLC15A4, SLC16A4, SLC16A6, SLC17A9, SLC19A3, SLC1A3, SLC22A7, SLC25A17, SLC25A31, SLC25A34, SLC25A38, SLC25A39, SLC25A44, SLC25A48, SLC25A51, SLC26A11, SLC26A8, SLC28A3, SLC2A1, SLC2A12, SLC2A3, SLC2A4RG, SLC30A4, SLC31A1, SLC33A2, SLC35A1, SLC35E3, SLC35F5, SLC38A12, SLC38A5, SLC39A12, SLC39A14, SLC39A9, SLC3A2, SLC40A1, SLC44A2, SLC46A3, SLC5A6, SLC6A1, SLC6A15, SLC6A2, SLC6A20, SLC6A7, SLC71A1, SLC7A10, SLC7A14, SLC7A6, SLC7A7, SLC8B1, SLMAP, SLPI, SLTM, SMAD2, SMAD5, SMAD9, SMARCA2, SMG7, SMO, SMOX, SMPD4, SMYD1, SNAI2, SNAP25, SNAPC3, SNAPC5, SNF8, SNRPA, SNX10, SNX11, SNX12, SNX16, SNX3, SNX9, SOCS2, SOCS5, SORBS2, SORL1, SOSTDC1, SP1, SP140L, SP2, SPAG11B, SPARC, SPAST, SPATA19, SPATA7, SPATS2, SPDL1, SPN, SPOCK2, SPON1, SPR, SPRED1, SPRR3, SPRY1, SPSB2, SPTBN2, SPTSSA, SQSTM1, SRFBP1, SRSF1, SRSF2, SRSF6, SS18L1, SSBP3, SSH3, SSR4, ST13, ST3GAL5, ST6GALNAC2, ST7, ST7L, ST8SIA4, STAC, STAR, STARD3NL, STAT1, STAT2, STAT5B, STC1, STK10, STK17A, STK24, STK32A, STK38L, STMN1, STMN3, STOM, STON1, STRADB, STRIP1, STRN3, STX17, STX1A, STX5, STXBP1, STXBP3, SUB1, SULT1C4, SULT1E1, SUMO2, SUPT4H1, SUPT5H, SUPT7L, SV2A, SV2B, SVBP, SVIL, SVOP, SWAP70, SYAP1, SYCE2, SYDE2, SYK, SYNC, SYNDIG1L, SYNGR3, SYNJ1, SYT1, SYT11, SYT13, SYT4, SYTL1, SYTL2, TADA1, TAF13, TAF4, TAF8, TAF9B, TAGLN2, TAL1, TAP1, TATDN3, TBC1D1, TBC1D17, TBC1D19, TBC1D5, TBCA, TBCEL, TBK1, TBXA2R, TC2N, TCAF1, TCAF2, TCEA2, TCEANC2, TCF15, TCF7, TCHHL1, TCP11L2, TCTA, TCTN1, TCTN2, TDP2, TEAD2, TECTB, TERF1, TERF2, TEX12, TEX14, TEX261, TFAP2C, TFCP2, TFF1, TGDS, TGFB1I1, TGFB2, TGFB3, TGFBR1, TGFBR2, THAP10, THAP2, THAP6, THBD, THBS1, THBS4, THOC6, THSD7A, THUMPD2, THY1, TICAM2, TIGAR, TINAG, TIPE2, TK1, TLCD1, TLCD5, TLR2, TLR4, TM4SF4, TM6SF1, TM7SF3, TM9SF3, TM9SF4, TMBIM1, TMBIM4, TMBIM6, TMCC1, TMCC2, TMCC3, TMED10, TMED4, TMEM100, TMEM101, TMEM106A, TMEM131, TMEM138, TMEM145, TMEM158, TMEM161A, TMEM167A, TMEM167B, TMEM169, TMEM171, TMEM176B, TMEM178A, TMEM182, TMEM184B, TMEM185A, TMEM198, TMEM205, TMEM213, TMEM215, TMEM218, TMEM219, TMEM220, TMEM229B, TMEM25, TMEM278, TMEM35A, TMEM38A, TMEM38B, TMEM41B, TMEM43, TMEM45A, TMEM50A, TMEM50B, TMEM54, TMEM59L, TMEM63A, TMEM87A, TMEM98, TMOD2, TMPRSS2, TMSB4X, TMTC1, TMUB2, TMX1, TMX4, TNFRSF1B, TNFSF13, TNFSF15, TNFSF18, TNFSF9, TNK2, TNS1, TNS4, TOM1L1, TOMM34, TOP3A, TOPORS, TOR2A, TOX, TOX4, TPD52, TPI1, TPM3, TPM4, TPMT, TRA2A, TRAF3IP2, TRAF5, TRAF7, TRAM2, TRANK1, TRAPPC6B, TRAT1, TREM1, TREM2, TRIB1, TRIB2, TRIM11, TRIM2, TRIM25, TRIM29, TRIM52, TRIM6, TRMT10A, TRMT10C, TRMT13, TRPS1, TRRAP, TSEN15, TSGA13, TSLIG3A, TSPAN13, TSPAN3, TSPAN31, TSPAN7, TSPOAP1, TSPYL1, TSPYL4, TSTD1, TTC13, TTC14, TTC16, TTC17, TTC3, TTC33, TTC4, TTC5, TTC9, TTC9C, TTI1, TTLL1, TTPAL, TTYH2, TUBB, TUBD1, TUBG2, TUFT1, TVP23B, TWSG1, TXNDC12, TXNRD1, UAP1, UBA6, UBAC1, UBD, UBE2E2, UBE2G1, UBE2K, UBE2L3, UBE2L6, UBE2N, UBE2S, UBE3A, UBE3C, UBL3, UBLCP1, UBQLN3, UBR2, UBR3, UBR5, UBR7, UBXN1, UBXN7, UBXN8, UCN3, UCP2, UEVLD, UFC1, UFD1, UGDH, UGT3A1, UGT8, ULK2, UNC13B, UNC13D, UQCRFS1, URI1, USH1C, USP11, USP22, USP33, USP39, USP4, USP40, USP46, USP47, UTP11, UTP15, UTP23, UTP25, VAMP3, VAMP8, VASP, VAT1L, VCAN, VIPAS39, VMA12, VMA21, VMA22, VMAC, VMP1, VOPP1, VPS18, VPS25, VPS26A, VPS29, VPS33A, VPS35, VPS36, VPS37A, VPS41, VPS4A, VRK3, VSNL1, VSTM1, VSX1, VTI1A, WAPL, WASF2, WASF3, WASHC5, WASL, WDFY4, WDR20, WDR26, WDR36, WDR44, WDR59, WFIKKN2, WHAMM, WIPF3, WIZ, WNT2B, WWP2, WWTR1, XDH, XPO7, XRCC3, XYLB, YARS1, YBX3, YEATS2, YES1, YIPF6, YIPF7, YJU2B, YPEL1, YRDC, YTHDC1, YTHDF3, YWHAQ, ZAR1L, ZBTB21, ZBTB9, ZC3H12A, ZCCHC12, ZDHHC14, ZDHHC16, ZDHHC2, ZDHHC5, ZFAND1, ZFAND4, ZFAND5, ZFP36L1, ZFX, ZFYVE27, ZGPAT, ZHX1, ZIC2, ZMAT2, ZMAT4, ZMIZ2, ZMYM6, ZNF133, ZNF148, ZNF181, ZNF19, ZNF215, ZNF268, ZNF286A, ZNF3, ZNF341, ZNF346, ZNF384, ZNF385A, ZNF408, ZNF423, ZNF48, ZNF500, ZNF526, ZNF567, ZNF583, ZNF592, ZNF668, ZNF674, ZNF740, ZNF750, ZNF75A, ZNF784, ZNF829, ZNRF1, ZNRF2, ZRANB3, ZSCAN31, ZSWIM1, ZSWIM7, ZW10, ZZZ3
